Paper: PMC12541849
Source: Rummagene, which extracts columns of genes from supplementary tables. Genes are given as human symbols even where the study used another organism, and not in the table's order.

Column: tlcr-14-09-3645.nxml-Table_2-Mapped_gene
Genes (6): BPTF, TERT, DCBLD1, ACVR1B, TP63, VTI1A
